Paper: PMC6643736
Gene lists read by software from the paper's tables and supplementary files (Rummagene). Names were converted to human gene symbols, whatever the organism studied; row order is not kept.

Column: ao8b02432.nxml--complex
Caption: without the addition of PO showed that both components are essential for the initiation (**Table 3**)  ROP of rac-Lactide Catalyzed by Complexes C1–C8 and Propylene OxideaC8C1C2C3C4C5C6C7
Genes (6): C2, C3, C4A, C5, C6, C7
